Gene lists read by software from the paper's tables and supplementary files (Rummagene). Names were converted to human gene symbols, whatever the organism studied; row order is not kept.

Genes (5): NQO1 HMOX1 SOD2 GAPDH HSPA1A
Column: toxins-15-00232.nxml--Gene
Caption: primers. The 2−∆∆ct approach was used in order to calculate the quantitative fluorescence data. **Table 1**  Gene name and PCR primer sequencesNrf2HO-1NQO1SOD2HSP70GAPDH

Paper: PMC10057844
